Paper: PMC7147506 (part 1 of 2)
Source: Rummagene, which extracts columns of genes from supplementary tables. Genes are given as human symbols even where the study used another organism, and not in the table's order.

Column: Table_2.DOCX-0-Gene
Caption: of 48 candidate markers and three housekeeping genes were identified and are summarized in **Supplementary Information S2, Table S1**  Table S1: Product of p-values using the rank order from ANN data modeling and Student T-tests, computed using the BH-FDR. Table S2: Fold-change expression values of the key hub markers across all healthy control and disease groups. Table S3: Predictive error values of the key hub markers across all healthy control and disease groups. Table S4: Number of overlapped and non-overlapped gene shared between the key hub markers across all healthy control and disease groups. Table S5: Pathway association using PANTHER functional pathways analysis across the adult healthy control, SIRS, and sepsis groups. Table S6: Overlapped genes shared between the key hub markers across all healthy control and disease groups. Table S7: Gene features associated with the key hub genes and shared between the data sets used in the study, identified using GeneSpring 12.5TM similar entities analysis  Click here for additional data file
Genes (50): ALPL CEACAM1 ALAS1 OLFM4 HLA-DQB1 FGFBP2 NLRC3 FGF13 HLA-DRA BMX DACH1 ATP2B1 TXK MMP8 TMT1B KLRF1 DEFA4 GIMAP4 LBH FUT7 CAMK1D VSTM1 KLRB1 CD177 HP CD2 HMBS MYL9 PCOLCE2 ITK ISG20 TBP FCMR GNLY LGALS2 RETN P2RY14 PRKDC ELANE KLRK1 GPR183 SLC16A3 TDRD9 TREM1 BPI PRTN3 IL2RB CCR7 GPR84 P2RY10

Column: Table_2.DOCX-1-Unnamed_0; Table_2.DOCX-2-Marker; Table_2.DOCX-5-Adult_Sepsis
Genes (8): MYL9 GPR84 TDRD9 SLC16A3 FGF13 KLRK1 CD177 PCOLCE2

Column: Table_2.DOCX-5-Overlapped_Genes
Genes (54): NRGN TESK2 MSRA MCEMP1 CD82 SLC22A8 PRDM5 GML FLOT1 ALPL CA4 SLC51A NECAB1 SAXO5 IDNK PRKAR2B ITGB3 CDADC1 ANKRD22 FOLR3 SIGLEC6 DDAH2 IER3 EXOSC4 CEACAM1 MBD6 PHF7 AMPD3 PLD1 CAPN1 RETN GOLGA1 DENND3 RGL4 CD2 EOMES ATP9A ITGA2B MAP2K6 SELP TREML1 OLAH PFKFB2 BST1 IDI1 ENTPD7 LCN2 ZDHHC19 DPY19L3 KCNE1 FUT7 LAPTM4B CMTM5 KPLCE

Column: Table_2.DOCX-5-Adult_SIRS
Genes (7): CD177 TDRD9 MYL9 GPR84 SLC16A3 FGF13 KLRK1

Column: Table_2.DOCX-5-Adult_Healthy
Genes (6): MYL9 GPR84 KLRK1 SLC16A3 FGF13 TDRD9

Column: Table_2.DOCX-5-Paediatric_SIRS-Resolved
Genes (6): SLC16A3 MYL9 CD177 GPR84 TDRD9 PCOLCE2

Column: Table_8.xlsx-Table_S8_4-Gene_Symbol
Caption: on p-value, from highest to lowest (given in Supplementary Information S6–S9; Tables S6.1, S7.1, **S8.1**)  Table S8.1: ANOVA results for dataset E-GEO 13904, ranked on significance (p-value from lowest to highest). Table S8.2: Results of similar entities analysis for CD177 using dataset E-GEO 13904. Table S8.3: Results of similar entities analysis for FGF13 using dataset E-GEO 13904. Table S8.4: Results of similar entities analysis for GPR84 using dataset E-GEO 13904. Table S8.5: Results of similar entities analysis for KLRK1 using dataset E-GEO 13904. Table S8.6: Results of similar entities analysis for MYL9 using dataset E-GEO 13904. Table S8.7: Results of similar entities analysis for PCOLCE2 using dataset E-GEO 13904. Table S8.8: Results of similar entities analysis for SLC16A3 using dataset E-GEO 13904. Table S8.9: Results of similar entities analysis for TDRD9 using dataset E-GEO 13904  Click here for additional data file
Genes (7): HP RETN ANKRD22 BMX CEACAM1 GPR84 CA4

Column: Table_8.xlsx-Table_S8_5-Gene_Symbol
Genes (40): CD84 CD1C P2RY10 CD8A IL2RB CD3D CD69 CD244 CD27 CD247 CD7 CD8B CD160 CCR7 ITK LGALS2 BTLA KLRG1 GPR183 CD6 KLRB1 CD200 NLRC3 CCR3 CCR6 CCR9 CD3G CD96 LBH KLRC3 GNLY CD47 CD28 EOMES TXK CD3E CD2 P2RY14 KLRD1 FGFBP2

Column: Table_8.xlsx-Table_S8_6-Gene_Symbol
Genes (45): ITGB3 MYL9 CD300A CD101 CD9 CD68 ITGA2B CD74 KPLCE CD276 CD47 CD8B CMTM5 CD24 CD58 CD2BP2 CD99L2 CD300LB CCRL2 CD70 PLD1 CD163L1 MAP2K6 CD33 ARG1 SELP CD82 AMPD3 CD84 CD53 TGFB1I1 CD79B CD274 SAXO5 PFKFB2 TREML1 NECAB1 CD151 HMBS CD300C CD44 CD300LG CDADC1 CD59 KLRG2

Column: Table_8.xlsx-Table_S8_8-Gene_Symbol
Genes (7): CD63 SLC16A3 FLOT1 DACH1 CD58 CD300LF BST1

Column: Table_8.xlsx-Table_S8_9-Gene_Symbol
Genes (7): CEACAM1 MAP2K6 TDRD9 DACH1 CA4 ANKRD22 FLOT1

Column: Table_3.XLSX-Table_S3_1-Gene_Symbol
Caption: baseline transformation, according to default settings. Statistically significant features from a predefined entity list (**Supplementary Information S3, Table S3.1**)  Table S3.1: In the similar entities Select gene biomarker features used in the similar entities analysis  Click here for additional data file
Genes (108): MAP2K6 PDCD1 EOMES CD19 CDADC1 KLRF1 CA4 DACH1 TESK2 ITGB3 PRKAR2B FGF13 SELP GPR84 SLC51A LGALS2 GPR183 LBH CD14 VSTM1 EXOSC4 ATP2B1 ISG20 BPI CD34 FLOT1 P2RY10 TDRD9 CD33 ALAS1 CD99 GML CD4 RETN MCEMP1 ENTPD7 NLRC3 CD82 NECAB1 IDI1 KCNE1 ATP9A PLD1 ANKRD22 SIGLEC6 FCMR TGFB1I1 CD38 IER3 MSRA HP ALPL PTPRC MYL9 PHF7 AMPD3 FGFBP2 HMBS PFKFB2 BST1 OLAH CD163 ARG1 KLRK1 CMTM5 GIMAP4 BTLA CD68 TREML1 KPLCE PCOLCE2 DPY19L3 CD2 CD274 IDNK SAXO5 ITK ITGA2B PRDM5 PRKDC GOLGA1 TREM1 DDAH2 CEACAM1 NCAM1 BMX CAMK1D ZDHHC19 IL2RB ITGAE P2RY14 MMP8 TXK GNLY TMT1B SLC22A8 CD177 KLRB1 CCR7 TBP FUT7 PDCD1LG2 PRTN3 OLFM4 CD163L1 DEFA4 SLC16A3 ELANE

Column: Table_3.XLSX-Table_S3_1-Alternate_Gene_Symbol
Genes (110): GNLY FGFBP2 ALPL TREML1 CD99 CD82 CDADC1 SELP FUT7 FCGR3A BPI OLFM4 CD38 MCEMP1 PRKAR2B TBP GML IDNK TMT1B DEFA4 PCOLCE2 ANKRD22 TDRD9 IL2RB OLAH IER3 EOMES ITGB3 SLC51A NLRC3 TESK2 ELANE ALAS1 ZDHHC19 ITGAE SLC16A3 CA4 CMTM5 ITGAM MAP2K6 ATP2B1 MYL9 TXK PTPRC KLRB1 FGF13 FCMR CD177 DPY19L3 PHF7 BTLA HMBS ARG1 CD163L1 BST1 CD274 ITK MS4A1 ITGA2B ENTPD7 MSRA KLRK1 GPR84 LY75 GIMAP4 SLC22A8 TGFB1I1 PFKFB2 PRTN3 KPLCE CD14 GOLGA1 CD19 CD2 P2RY10 KCNE1 LGALS2 PLD1 CAMK1D HLA-DRA CD33 DDAH2 CD68 FLOT1 MMP8 NECAB1 RETN CD4 CD34 PRDM5 EXOSC4 GPR183 ISG20 TREM1 PRKDC NCAM1 SIGLEC6 LBH DACH1 CCR7 CD163 BMX PDCD1LG2 AMPD3 HP ATP9A PDCD1 P2RY14 KLRF1 VSTM1

Column: Table_6.xlsx-Table_S6_1-Gene_Symbol
Caption: dataset and the results then ranked on p-value, from highest to lowest (given in **Supplementary Information S6**)  Table S6.1: ANOVA results for dataset E-GEO 6269, ranked on significance (p-value from lowest to highest). Table S6.2: Results of similar entities analysis for CD177 using dataset E-GEO 6269. Table S6.3: Results of similar entities analysis for FGF13 using dataset E-GEO 6269. Table S6.4: Results of similar entities analysis for GPR84 using dataset E-GEO 6269. Table S6.5: Results of similar entities analysis for KLRK1 using dataset E-GEO 6269. Table S6.6. Results of similar entities analysis for MYL9 using dataset E-GEO 6269. Table S6.7: Results of similar entities analysis for PCOLCE2 using dataset E-GEO 6269. Table S6.8: Results of similar entities analysis for SLC16A3 using dataset E-GEO 6269. Table S6.9: Results of similar entities analysis for TDRD9 using dataset E-GEO 6269  Click here for additional data file
Genes (988): RER1 TMED8 IFI44L GOPC LSM14B ZBTB20 RBPJ RCAN1 BCAP31 ACADVL LRRC41 LEPR TMEM121B ENSA RAB3D MYL12A SUPT6H ADAM9 SURF4 AP1S1 ARPC4 GPAA1 VPS8 CDK19 MPO DCTD SLC4A4 GTSE1 CEP97 SF3B1 GTF2F1 CELA1 TET2 CCDC85A GOSR2 ATP6V1G1 DGUOK SRSF9 ATG16L2 NKD1 FHIP1B PELO RABEP1 AFF4 C3orf38 CHML DNAAF9 SAP18 KDELR1 BPNT2 PRPF40A RAB21 FNDC3A TMPO METTL22 ALPK1 ETNK1 PAK1 CLN6 SGMS2 KDM4B ARRB1 PTGIR MKLN1 KLRD1 JAZF1 ESYT2 RNASEH2C CCNY RPL28 ELMO1 KCTD15 OTUD4 INIP GUF1 CASP2 RNF217 CCDC152 CFLAR MRPL57 MLLT1 PPP2R5C ARAP1 PIP4K2B MAX SSH1 PTPRJ DAGLB CDK17 SPATS1 REEP3 CLPTM1 SNRPA1 UGGT1 LRRIQ1 CSNK2A1 YY1 LAMP1 BCAS2 GLIPR2 ACTB TTLL4 MED19 HACD3 ENTPD3 SORBS1 CIRSR PBDC1 BICD2 SNX20 AMZ2 TRIM38 IFIT1 APOBEC3G PRRC1 SMU1 GAS7 APAF1 SRP72 AZU1 SCML2 MAOB SCAMP1 PKP4 IPO8 CTNS ATP2A3 KGD4 GGA2 DDB1 CEP295 THRAP3 KRAS SREK1IP1 TKT SAR1B ZBTB21 FKBP15 DOT1L SLCO3A1 RAB35 MMGT1 FLI1 PABPC4 SLF2 MAP3K12 RBBP6 ISG20 TSHZ3 CS SLC12A6 NSD2 GLUD1 STT3A AP2A1 PKN2 SRSF3 M1AP MCM3AP HDAC4 KDM3B NSMAF TBL1X RRAGC SLC44A1 PRELID3B ANP32A MOB1A PRKCD ALDOA DICER1 CTNND2 GNL3L PRKAB1 HERPUD2 SELENOK HACD2 DSCC1 PRTN3 SRPK1 PHC3 WDR1 EIF2B4 SKP1 EIF4B PDGFC SLMAP STYX RRP12 LYAR ITIH4 AHCYL1 SP1 CNNM2 PAIP2 SRRD RGSL1 HIPK1 CYBB ATRN APCDD1 CDC42EP3 DNAH1 SLC19A1 SPG21 CDYL PAPOLA FBXO45 RBM39 SLC4A8 DUSP3 TLCD5 DHCR24 KCNAB2 ZNF44 CSAD DUSP22 CCDC93 GZMA ILF3 ZBTB43 SRPRA SMC4 NPHP3 NUB1 RMDN3 PHC2 MAGOH HNRNPDL KTN1 TBC1D1 RTN4 EHBP1L1 SUDS3 EPSTI1 MMAA TOR2A CREB5 DYNC1H1 SNRK TCAF1 MED27 BBIP1 ABTB1 SNX27 POLR1B SRSF7 GANAB ROCK1 PTBP3 DAP3 HUS1 EIF4EBP2 EPG5 PRDX5 KIAA1143 BRI3BP PODNL1 MEIOC PPM1L PDLIM5 XAF1 COX5A MX1 PPP1R3A FAM120AOS APH1A RIOK3 CYB5R1 SYPL1 FRMD8 CARD9 DNAJC5 NADSYN1 B4GALT1 NAV1 STAT5B TAF15 LMBR1 SORT1 RBM8A SPATA13 CRTAP CALU UBE2L6 COP1 ATP6V0D1 IK STK4 TK2 CYBRD1 SSPN MRPS30 CDK14 RBFOX1 KIAA0319L NFS1 NRDC CR1 PCSK6 C1GALT1 KPNA3 ZNF532 UBE3B GNB1 MARF1 PPIE NEXMIF DGCR2 RBBP4 MAPKAP1 ARNT ZNF516 IQGAP1 PDAP1 PCYT1A TBC1D9 POGK C1orf52 H2AZ2 FMO5 CLCN5 HFE AKIRIN1 LRSAM1 UHMK1 CLK1 LARP4B STX16 GDI2 CLINT1 NLRP12 PPP3CB KIAA0930 ADAM33 MORN3 EFCAB14 TALDO1 STEAP4 PPTC7 MAP2K7 SLC27A1 HSPB8 GOLGA1 POP4 ARPP19 ENTPD1 ADAM22 ARID4B LAMP2 ING3 BOLA2 ATF6 ERICH1 ARHGAP36 LRRFIP2 SRRM2 HIPK3 LTA4H OS9 FNBP1 DESI2 DNAJC11 ATP6V0A1 TMPRSS2 PRPF6 ST3GAL2 TDG ZCRB1 ALOX5 RSAD2 ARPC1B MACROH2A1 ARGLU1 TAOK1 UBXN11 TECPR2 TBL1XR1 ANKRD44 TFE3 SMOX FGD3 PEX39 UTP23 FADS1 ITGB3 MRGPRX2 MAP3K3 INPP5A AKT3 HSD17B4 SARAF FYB1 SMC1A BSG ORAI2 WDFY4 MAT2A THTPA IRAG1 LRP8 FLII GAPDH OGFRL1 PGD ZNF611 HERC6 RNF213 RNASEL AMD1 SNRPC RTP4 HMBOX1 IQCK KCTD18 EXOSC9 ADD1 APP SMG1 SLC12A9 SLC25A37 HPS1 C5orf22 UTRN CACNA2D1 PRR11 PACSIN2 PNRC2 P4HB ZC3H15 RAPGEF2 MACF1 TRAK2 CRKL PIP5K1A CEACAM8 NUP153 MED30 ARHGDIB VSIG10 MLXIP SNU13 GBA2 SLC48A1 SH2D4A TMCC1 SLC35E1 BBX DAPP1 ACOX1 TAPBP SNAP23 COL22A1 PATL1 TRPM7 RPL27A ZFHX3 CAT QSER1 NR1D2 UBE4B IL6ST NPEPPS IFI27 TRPV2 DEFA4 SESN3 NSFL1C ATP2B4 FLOT2 NFU1 RAB36 MZT2B HDLBP USP1 SMPD3 SLC36A1 GTF2B TOP3B CCSER2 SEC61A1 KLRC3 CLEC2B CCDC88A CANX FBXW12 BCL2L1 ELF1 CD47 SSR1 RABGAP1L COPG1 NFIC PGS1 VASH1 IFNGR1 INSR LIX1L IQSEC1 PDCD5 THADA MED17 SMC3 KCNE3 APLP2 DAPK3 VWA5A KLKB1 CRAT SORL1 VPS29 MTMR3 NDUFA6 ARHGAP26 NAIP PTMA RALGAPA2 SPIN1 SPINT2 GSS DENND2A EIF2AK2 LIPF WDFY2 TNRC18 CDK6 KLHL18 REPIN1 NACC2 SIK3 AKAP13 RREB1 MED13 DCLK2 CTDSPL RBM14 UBXN7 DNAJB6 MICAL2 NEDD1 TUSC2 SNRPD1 ARHGAP1 TIAM1 OTULINL H6PD PAK2 ZCCHC2 SMAD7 AK2 PPP1R12A MEF2D PPIG PHF21A CORO1C FKBP1A OGDH PLEKHA2 TP53INP1 NGDN LTF ASAP1 TRIM37 RAB5B SLC8B1 XPO7 SLAIN2 SLC15A2 FAM168B TRIO GTPBP2 CETP SPPL3 CMTM4 JAK1 YWHAZ ELANE HADHA POLR2L GSN GTF2H3 UACA ABCB9 RPN1 HNRNPU ZBTB44 RTRAF CPEB4 PINK1 PTPN11 IFI44 BMP2K STK11IP UBXN2A NAA15 DDX56 NDUFB4 LYST SIGLEC1 IFFO1 ZFPL1 NDUFB1 PROCR TMEM127 CMBL SLC35A2 DALRD3 PPM1M NCKAP1L GNLY CMTM3 NNT ZNF721 CAMK2G MOB3A TPCN1 EIF2S3 FDX1 ACTR2 PSME3 UFM1 CTNNBL1 CALD1 EXOSC10 THUMPD1 HSPA14 VPS35 SS18 ACTN1 CDK9 LTV1 DBT PECAM1 TBC1D2B MLLT10 YWHAE USP18 DLGAP4 SMAD3 PCDHGC5 TKTL1 TUBGCP2 JAK3 SNX17 ELP2 TAF1 DCAF5 TRA2B ZNF562 GALM CARD8 CTNNB1 CMPK2 POLR2K PBX2 DPYSL2 NDUFB2 SMARCA2 SMARCD3 ZMAT3 ATP6V1A AGPS PDCD7 GNAQ RPL22L1 ZNHIT3 INO80D ITPRID2 WASHC4 AFF3 CBL CD99 FUT7 PARP11 ENPP5 ZNF24 IL17RA FAM161B PNO1 SLC22A3 TIGIT GDAP2 DBF4B R3HCC1L GLIPR1 IFITM1 MRPL30 TJP2 ARID3A CCDC30 SMLR1 GZMB MAVS ZXDC CLIP1 ZNF830 DAP TM6SF1 S100A8 COPA CD9 TASP1 RORA DEF8 MDM4 ADAM8 RETSAT NUCKS1 MINDY1 TMEM120A RGS1 EIF4G1 SLC17A9 NCBP3 PSME2 KLHDC3 STXBP3 LCP2 GBGT1 ASGR1 PTPN18 SLC39A9 SELENOO CARS1 SLC38A10 HYCC2 CCDC59 BAP1 SYK CYTIP UBE2R2 DYNLRB1 MED26 ZNF846 CASKIN1 SLFN5 ELMOD2 SMURF2 LARP7 FCF1 MPHOSPH8 MBNL1 AGO1 JUN TRIM16 HEXIM1 TAF1D MFN2 LRIG2 FGFBP2 CD99L2 XIAP NFAT5 LSM8 FAM120A POU2F2 PARVG HEG1 LRRCC1 SRP14 BRD4 RABGGTB RHOQ ATP6V1C1 AGO4 MAP3K20 SP100 ALMS1 NLN ATP5IF1 HAUS4 DHX34 TFDP2 COX7A2 CMAS RNF146 GMIP SGPL1 OGA MLEC MAN2B1 ISG15 ACP5 YBX3 INPP4A ARF3 CSRNP3 EXT1 COA1 SLC9D1 ANTXR2 PRDX2 KCTD3 TOR1AIP2 COA8 NONO CSPP1 EBP UVRAG EIF4A2 SERINC3 CLIC4 AIMP1 HGSNAT ST3GAL6 GLE1 KANSL2 DDX3X ATF7IP CEP350 TOX4 ADPRM PGF RAD23B B3GNT7 VKORC1 NDUFS8 SSB NFIA EPB41 CACNA2D4 HSP90AA1 ZNF106 SLC16A5 S1PR5 HAUS2 RSF1 ZNF684 GTF2H4 ANKRD13D INTS12 CDC37 ST6GAL1 STIP1 PLPBP TBC1D14 CERT1 MTPAP PGAM5 SAMD12 NGRN PTP4A2 RAB6A KMT2A ANAPC5 ENO1 CHTF8 GM2A OAS2 TSR1 TMEM230 MBD1 PHAF1 OSBPL8 PRUNE1 PRRC2C NRG1 RTN3 DNAJC14 HECA DIAPH2 SLC6A6 NCOA3 SLC30A5 MAPK1 CNST VCP DEDD LSM12 DNAJC7 QNG1 NFYC IL6R ZFAND3 EIF5B ZC3H7B IMPDH1 GSR MBTPS1 JAM3 TXNIP AHNAK COX6C TMEM259 BLZF1 CES2 SNRPB2 AP3D1 OSTF1 WWP2 NUMBL PIK3C2A OCIAD1 PIAS1 ZNF160 SLC16A3 RAB6B MPIG6B CDK2 TMEM150B HSP90AB1 SUPT16H PFDN1 MAPK14 RAB12 BRD7 CCP110 TOP1 HYI ATG12 NOL7 NDRG3 HOMER3 ANKRD11 FBLN1 RNF41 CDK13 TMTC2 TNPO2 PCBP2 C9orf85 MARVELD1 HK1 PROS1 NUDT3 EFTUD2 YIF1B SRRT ADRA2A CYBA TAF1C PPP3R1 RHEB IKZF1 C5orf58 NAGA UNC13D SAV1 NDUFA12 LRP1 JAML KHDC4 PRKAR1A UBE2H BLTP2 RCC1 DCAF6 WDR6 PTEN UBQLN4 TET3 KLHL24 WIPI2 TYK2 DDX59 IDS CAMKK2 ZBTB18 DYNC1LI2 LRRFIP1 ECPAS ZFP91 PHF5A MTHFR ZFYVE16 SECISBP2 CLN8 MYLK4 EXOC3 MEDAG KMT2C COLGALT1 DIP2A SLC11A2 FRAT2 CWC15 PPARD DLST RTP1 GNAS ACTG1 RNF24 IKBKB NIBAN1 CANT1 EIF2AK1 SLC25A32 DSC2

Column: Table_6.xlsx-Table_S6_2-Gene_Symbol
Genes (32): SLPI AZU1 CD24 MPO TCN1 ELANE CEACAM6 USP9Y RETN MS4A3 CYP4F3 CAMP UGCG MANSC1 CEACAM8 ORM1 MGAM MME LTF CA4 LCN2 ADGRG3 DEFA4 MMP8 TACSTD2 CEACAM1 PADI4 CD177 ITGB3 ABCA13 IL1R2 LILRA5

Column: Table_6.xlsx-Table_S6_3-Gene_Symbol
Genes (74): CD276 CD99L2 PRKDC IDNK ZDHHC19 CD109 PLD1 CD37 CD55 CD44 CD8B CD163L1 PFKFB2 ARG1 ATP9A CD274 CD6 GML CD47 CD40 CD209 CD101 HMBS CCR4 CD70 SAXO5 POLR1G FUT7 CD53 ITGB3 PRDM5 EXOSC4 CD1B KLRG2 CD3E AMPD3 MSRA CD1A MYL9 CCR8 CD5L ITGA2B NECAB1 CD300LG KPLCE CD59 CD4 CAMK1D CD244 IDI1 SIGLEC6 CD34 PHF7 CD40LG DACH1 CD200R1 SLC22A8 CD9 CD1E CEACAM1 CD36 CD2AP FLOT1 CD320 CCR7 CD84 CD2BP2 MAP2K6 CD207 OLAH CD80 FGF13 CDADC1 CD79B

Column: Table_6.xlsx-Table_S6_4-Gene_Symbol
Genes (16): EXOSC4 CD1D BST1 CD300LF CD300A CD93 CD68 CD44 VSTM1 CD63 CD58 CD300LB DPY19L3 CD36 TREM1 GPR84

Column: Table_6.xlsx-Table_S6_5-Gene_Symbol
Genes (38): CD96 CAMK1D LGALS2 CD52 KLRC4 CD5 CD8B CD109 IDI1 CD160 TXK CD69 CD8A BTLA CCR5 CCR6 CD3D IDNK CD38 ITK IL2RB NLRC3 GIMAP4 EOMES CD2AP P2RY10 CD247 CXCR3 KLRB1 CD2 GPR183 ATP2B1 CD47 CD6 CD44 CD83 CD74 CXCR4

Column: Table_6.xlsx-Table_S6_7-Gene_Symbol
Genes (10): CA4 ATP9A FLOT1 DACH1 CEACAM1 ITGB3 BMX PLD1 TMT1B PCOLCE2

Column: Table_6.xlsx-Table_S6_9-Gene_Symbol
Genes (9): CMTM5 TDRD9 CD93 ITGB3 PLD1 ATP9A CD9 FLOT1 DPY19L3

Column: fimmu-11-00380.nxml--Hub_gene_ID
Caption: respective disease processes and may also provide important information for connections to other genes (**Table 2**)  Primary and alternate cellular functions of hub gene entitiesCD177FGF13GPR84KLRK1 (NKG2D)MYL9PCOLCE2SLC16A3TDRD9
Genes (7): SLC16A3 GPR84 CD177 PCOLCE2 TDRD9 MYL9 FGF13

Column: Table_9.xlsx-Table_S9_1-Gene_Symbol
Caption: the results then ranked on p-value, from highest to lowest (given in Supplementary Information S6–**S9**)  Table S9.1: ANOVA results for dataset E-GEO 9960, ranked on significance (p-value from lowest to highest). Table S9.2: Results of similar entities analysis for CD177 using dataset E-GEO 9960. Table S9.3: Results of similar entities analysis for FGF13 using dataset E-GEO 9960. Table S9.4: Results of similar entities analysis for GPR84 using dataset E-GEO 9960. Table S9.5: Results of similar entities analysis for KLRK1 using dataset E-GEO 9960. Table S9.6: Results of similar entities analysis for MYL9 using dataset E-GEO 9960. Table S9.7: Results of similar entities analysis for PCOLCE2 using dataset E-GEO 9960. Table S9.8: Results of similar entities analysis for SLC16A3 using dataset E-GEO 9960. Table S9.9: Results of similar entities analysis for TDRD9 using dataset E-GEO 9960  Click here for additional data file
Genes (1634): SLC39A9 EEIG1 EXD1 ACTG1 KANSL3 SETD1A PHLDA1 LMOD3 UBE2I TOP2A KCTD9 SLC25A51 COL3A1 TOM1L2 RIN3 CD48 ZNF502 TEX10 SORT1 PALLD POLH YTHDC1 PRPF18 SLC12A4 SOS2 PYROXD2 CFAP126 MGAT5B ELMOD2 RHOT2 TIMM50 PTPA NME8 FUNDC2 SUOX PRKD2 TBC1D9B HHAT BTG4 TPM3 XRN1 PABPC1L2B DDX17 MCHR1 SSR3 FXYD7 CYP2R1 GNG4 EIF3M VPS8 MBNL1 PRCP SLC40A1 CHKA TRAF4 TRMT10A KRI1 ACRV1 SLC26A8 SLC9D1 SUSD5 PTCD3 ZNF284 KHDC1 CDC14B ZNF831 PROCA1 MAGI1 MINDY2 SDC3 DDX49 CIC SGF29 TP53BP1 PSAT1 HIVEP3 CD63 MAPK1 ANKRD52 CABIN1 RBKS MTRF1L MREG PATL1 SHROOM1 WNT5A STXBP6 DDX56 HMCN2 SHC4 IFT20 HSD17B12 ZNF670 EPHB6 TMEM212 GNB4 SYCP3 ZNF571 NDST2 DNAJB14 QPRT ATXN3 HGD TOLLIP IGF1 UGGT2 NEMP2 PSG11 RNF146 VPS35 C1RL USP53 THRAP3 APAF1 GPR22 DIRAS3 ID4 VSTM1 TTL PTPN2 UBE2QL1 ANK2 CWF19L2 ELL2 RRP15 PITPNB ZDHHC2 CEACAM4 ASPM UPF2 TMOD3 NT5E CD8B BLTP3B COL9A2 CCND3 CDIP1 CNTN5 MED25 SPINT2 CHST11 AGFG2 MAMDC4 MAU2 ARAP2 ARPC4 RGS22 ZNF672 AKT2 NTHL1 ENO3 ATF7IP2 SAV1 BLOC1S1 GSDMB PPP1R3A AFF4 TTC23 FNIP1 LGALS8 DRP2 CASP10 INTS7 ZNF223 TM4SF1 SFXN2 UBASH3A MYOZ3 DPY19L3 TOP6BL CCL28 SIK3 FGFR2 DACH1 CLU KDELR3 DNAH11 C2 TZMP1 AXDND1 B3GNT7 NDUFAF1 ZNF398 GATAD2B STAG2 TNFRSF4 CD22 MMP24OS KCNG3 SSX1 DOCK11 TMEM150A ARMC3 RXRB MYBBP1A ATP11A TMEM218 FOXP2 ALG12 PPP1R13B DIP2A ZNF8 GNG8 COL8A1 SOCS4 DIRAS2 TRIR CDA NUCLEOLIN DORIP1 MLANA SFTPC CDK10 VAMP2 RARB ZNF548 RPS6KA6 VAMP3 CDH7 SLC15A2 UFD1 CAV1 FXR1 SLC25A4 ZFHX3 SLC35C1 SIRT4 KDM8 PEX14 NPL SLC12A9 CSPP1 GPR141 SMYD5 CNNM2 HIPK1 PIEZO2 TTC39B THADA SEC24A CFAP74 PCOLCE2 ZNF394 INSIG2 UBE2D4 ARL16 SLC35D4 SDHC STAU2 TBX3 PINX1 FRMD4A ALKBH1 UAP1L1 KIF21A NOP53 GAD2 CCDC47 TEX15 FBXW2 TGIF2 FAM110B POM121 FAM120A ZNF397 GPR183 SEPHS2 BORCS8 RDH10 CFAP47 B3GALT6 PAX3 LOC728392 CYBB CCDC30 DCAF6 GPR4 CBR3 ITGA2B CCDC13 DCHS2 BUB3 PCK1 ACTR1A FBXW8 CYB5R5 ITCH GNB5 CDC37L1 PGAP3 PDSS2 SP1 CHML PFN1 H4C11 VXN MAPK14 OCRL SUGP2 NEURL1B MPV17L2 NOP2 NBN PPM1L GTF2H3 ACTB CISD2 SIRAL2 PLP2 ARHGAP42 CNNM3 MPPED2 SLAMF6 ATP9A PTPN14 CALD1 CNTNAP4 USP34 HSD3B7 ST3GAL1 DOLK ABCB1 IL6ST CYLC2 TAF3 DRC2 SLC68A1 TSFM MPZL3 RPGRIP1L FUT7 ZRANB3 CCBE1 GPANK1 HECTD2 NCOR2 GABRA1 PLD1 CENPA MORN3 SCIN SNX13 WDR27 RUNDC3B ANKEF1 ERLIN2 CELSR3 SFI1 NSUN4 PAX6 BAZ2B BBS5 NHLRC2 ADAM10 USP43 ATP11C ZNF324 PGM2 CERS3 ARMCX4 LGMN RPL35A DIAPH3 FBXO36 APRT SLC39A8 PEAK1 HP SLK FAM20A DNAAF5 ZNF783 POU2F2 SLITRK6 NUDT5 NEXMIF TRIM3 MFAP5 HGF C3orf70 TRMU YIPF3 BCL9L ZBTB40 SOX11 ZDHHC3 MLLT10 PRRC2B TUBGCP5 PCDHGA10 PIK3CG ACTR2 MAP4K1 CD151 KIF6 UBE2F TRIM62 MTCL2 IL18BP ZNF10 MAP2K2 ILRUN TMBIM6 NAV3 CLCN7 YDJC BNIP2 DCT H6PD SKP1 ADGRL3 LAMP2 INO80C CYP19A1 LRRFIP2 AMIGO2 CCDC93 DTNA KLHL36 ZFAND3 PDCD5 PIKFYVE PTPDC1 ZNF438 MICAL2 GK5 ARF5 DIO2 CNN1 FEZ2 SEC23A TMEM165 CYYR1 VPS53 TRUB2 VAC14 DHRS7 NCBP3 PCNX2 TRPM3 MAGEA4 FAM89A CYCS NOP14 SH3GL3 BPTF SQOR ERO1A AP1S1 ADAM9 NUDT14 CMTM4 TRPC6 FCHSD2 CNIH4 SPOUT1 CLCN4 KMT2C TRA2B SH2D3A AREG TTC7A TTC9 INO80D IGFBP7 RAB3C SP2 TREML1 METTL14 PDLIM5 IGFLR1 MUC20 C1QTNF6 MDC1 SPMIP8 MYO1C CP TRA2A CALCA CMTM5 TEDDM1 SLF2 DCAF5 ADAMTS17 WDR5 TNFAIP6 MED20 MDGA2 PMCH PCMT1 UBE2D3 MAP3K14 TNFSF8 FBXO10 GALNT6 TAS2R8 HSPA2 UNC13C LPCAT2 FOXP1 SMAD4 NIN PFN4 SPOCD1 PTPRN2 PCDH17 NPTXR SLC33A1 FAM181B JAM3 PNISR RITA1 ARRDC2 H1-6 C6orf58 CADM2 CCDC125 ZNF677 ZUP1 CLINT1 RAPGEF5 OAT ZSWIM9 PWWP3B UBE2G2 ZBTB20 ADH4 PDCD4 GPR173 ACER3 ASPSCR1 ATXN1 CLPX SLAMF1 MBTPS2 KMT5A CBY2 RNF180 RAB31 TBC1D20 COX19 APLP2 MARS2 PMAIP1 AMDHD1 RAB1A NPAT TPM4 CDYL2 MTO1 UGT2A3 RYR1 RPS6KA2 FAM161B PACS1 REPS1 ADGB LUC7L NPC1 CBARP DEFB108B LRRC28 GAPT METRN ZNF853 B3GALNT2 OSCAR CATSPER2 GAS2 WBP11 CEP290 TNKS2 FHIP2A QTMAN HDDC2 MTRFR CRTC1 TMC8 TMEM129 DMAC2L FBXW11 MRPS25 UNC5CL SOSTDC1 EFCAB13 SNX8 GABRB2 GPR85 BMP2K MSMO1 SENP3 SAMD8 OSBPL10 HYDIN ZNF75A KIF1B NEDD4 TAOK1 HDGFL3 FBLN1 CCDC178 OR5H1 ANKLE1 NOL6 SLC38A10 TNPO1 CXXC4 CHM WDPCP FOXR2 MTF1 ANGEL1 CELF1 ZFYVE16 COL11A1 LNX1 SMPDL3A IL20RA VSTM2A RBM4 TNFRSF25 ST6GALNAC6 USP35 PNPLA4 RAD23B RUFY2 CPQ ANKRD23 CALCOCO2 TRPS1 SGTB SLC4A4 COG6 IRAK3 AQP4 FASTKD2 CRKL CEACAM1 SNRPN SSTR2 CCDC171 RAB32 GBP5 GAREM1 PDE4DIP DMPK TYRP1 ATP13A3 SLC35E1 NEK8 C6orf141 AGTPBP1 PAPLN QRICH1 RIOK3 SPDYE1 SENP5 PSEN2 TCEANC2 RPAP1 ZNF675 GNAT2 UBE2Q1 TRAPPC2L LRRTM4 TMEM132A LRRN4CL IDI1 AIF1L ZNF705G HOOK3 CCHCR1 SERPINB6 LTK PPARA HNRNPK ZMIZ1 BLCAP TRIO GPR84 TAC1 ZIK1 ANKRD13D DOK1 RHOBTB3 CLDN8 OSBPL5 CEP152 PRAG1 STXBP4 DNAJC30 DEFB126 ZFP41 SCARF1 ZNF500 ITPRID2 C1GALT1C1 ATM ZMYND11 SRRT DDX51 ARHGAP29 SCYL2 LMBR1 IQUB ATOH7 GAD1 GIGYF1 STPG1 MRPS30 GNA14 DACH2 TNC IL17RC NUP133 ZNF337 C12orf56 USF3 XRCC1 ZNF175 IGF2BP3 IFI27L2 DDX24 SPATA6L RRP1 SERINC5 RNASEH2B PRRT2 SUPT4H1 PTGFR SLC35F5 ZBTB7A GNB1L UTP25 ITFG1 ERC1 TCF7L1 NFE2L1 RSU1 NMNAT2 DUSP18 RGS20 ARHGEF10L ENTPD7 COL4A3 SPATA18 SLC35B4 CPE CTNNA3 E2F7 RORC CNOT4 LDHA NANOS1 ZNF619 RECK GMPS NOP56 C1orf226 PLA2G6 ABCC4 NDUFS8 TNRC6B METAP1D SPOCK2 SERPINB1 RHOU TCEANC ABHD12B NCOA6 BET1L CUL7 BROX HTATIP2 FKBP4 MC4R NF1 VPS54 B4GALT7 MORC4 MED27 ACTA2 TESPA1 CHCHD7 RARS2 LIG4 ZNF595 SHOX2 MAP3K11 GNAQ ANKRD6 GSTCD CDC50A GPD2 NUMA1 ARL5B ALOX5 ANKRD33B INTS6 PATE1 RRP12 NIPAL3 SMARCC2 USP36 RNF144B LIPI SUMO1 TPPP3 KRT7 NXT2 KCTD20 H2BC12 LTO1 PPIA TRIB1 MOG PTGFRN RABGEF1 CFAP70 TOX2 AP2A1 GARIN3 PEX3 SKA3 PHF1 TCAIM TRIQK SPIB LMO4 MPRIP DSPP SPTLC1 F2RL1 TTC21A ZNF30 GNL3L CD5 LIN7A EHMT1 MAP2K7 PHF20L1 ZNF567 PIK3CB MMAB TASOR2 POLB FAM234B LRCH3 SELENOM TIMM8A PATJ WDR81 SESN2 TOE1 PON1 CPNE3 UPB1 CDH19 RPL39L RTCA PGBD1 DCAF4 ZNF883 ZNF76 LOXHD1 ZNF426 C5orf63 SLC16A3 TCF7 DENND2C KRTAP4-1 RBM19 ETF1 PAK6 ABHD2 ABCF2 LCMT2 TNFRSF11B FAAP24 SPPL2A MAPK8 NKAPD1 RIMKLB MICAL3 WIPI1 DKK3 HTT KRTAP2-4 PDK3 SLC35E4 VEPH1 SQLE ZFHX4 CAPN2 SORCS3 MSTO1 STRN USP49 ZNF778 PROCR HK3 RSPH9 ETFBKMT GPR68 SNRNP70 CDADC1 TKT OCIAD1 ENY2 TBC1D2B SLC8B1 CBX8 THSD4 FOXN2 LOXL4 STON2 CCDC90B BICD1 GINS4 MFF DND1 ZNF93 EIF3B AARS2 GALC RTL9 PIGL MYLIP SREBF1 CEP295 ZNF160 LYST GAPDH PTGR1 SPG21 ZNF329 FBXL20 TOR1AIP1 ZBTB4 CARS1 PGK1 NCR3 ZNF202 WWP2 RAB39A SLC2A10 PRR12 U2AF2 TGM5 OAF DCAF8 UQCC5 IL4 FCER1G NR2F6 SLIT2 MINDY3 NOL4L ADGRE1 TSR1 BAG3 SUN2 FKBP1A PCDHB4 LPGAT1 FBXO25 MBP WIZ DDX59 FAM229A ZNF530 GLRB HEPH FKBP15 WSB1 C10orf143 SURF6 PACSIN2 ZNF182 SPDL1 RUSF1 ABCC5 ACVR1B ATP8B4 SLC35G1 FARS2 RFX4 PTGES SARM1 RHOBTB2 PLPBP S100A8 ZNF540 MACC1 ENSA ANKS6 VSIG1 KLHL18 GATAD2A FCHSD1 MEIS2 PELP1 CNOT6L WT1 LYNX1 DIO1 MFSD11 IRAK1 HSBP1 RAB3IP CDKN3 ETV1 RAB8B SBNO1 BST1 FGF13 LRRC75B BOP1 FAM24B MYO10 GPATCH2L ABI3BP SORBS1 PLPPR5 CROT IPO9 ANKFN1 PLN SUPT20H CLDN1 UNC5B ITPKB RBM24 SERPINF1 CBX5 STK36 JADE2 EIF4E3 PPP3CB PTK2 GPR83 TBC1D8 ISM1 IRGM ZNF585A UBAP1L CEP95 MEOX2 ZNF441 RTN3 RNASE7 ADAT3 TCF20 TECTB GSR NEK5 DPP9 CD6 KIF16B LOC105369889 VPS26C DR1 SPATA13 GRIK1 ILF3 BLTP1 CCPG1 PPP2CA PTPN1 CNGA1 SELENOI LRPPRC TELO2 WIPI2 ZNF782 TPGS2 SYT16 ZDHHC20 LTBP4 VTI1A TXN GRB2 PADI4 LCE1E ZNF551 CNGB3 PDZD2 ZNF718 LIPJ RAB3GAP2 CERT1 VPS13C ZFR ELOVL5 IBA57 CACTIN ZNF568 RCAN1 KAT2A PCLAF NF2 APPBP2 HNRNPLL PSPC1 BAGE PTGER3 NLRC4 ANXA1 SLCO1A2 LY9 DDIAS MYH3 OBSL1 SBF1 EIF4G3 PGD LAMP1 POFUT1 PCMTD2 ZFYVE19 HIPK2 XIAP FBXO9 RASEF UBR1 AVIL IFT81 RAB27A MSX2 ZNF85 NAPEPLD SARAF CBL VNN1 CISD3 LMBRD2 PCGF3 NCKAP1L ENPP3 XKR4 PICALM MATK PSMD9 DCP2 ATP10B ETNK1 ARIH2 SAXO2 CTLA4 PRKDC FAHD2A SOCS1 SYNJ1 GPX2 BLOC1S3 MT-ND2 ZNF786 MSMB ARHGEF12 PABPC5 PPIL2 RBM46 FYB2 EMC10 CDC42BPA YJU2 CDCP1 ACER1 CNTLN RANBP9 PTAFR CXCR5 TCOF1 ZNF791 WDR1 GNS PHF21B PPP2R2A SNTG1 PADI2 RAB28 QRICH2 PPFIA1 ODF2L SEMA3A SLC25A40 SBK1 DCK RPL28 VEZT PTPRG PAFAH2 UNK ATL3 HERC1 ATXN7L2 MEGF6 TACR1 SUPT3H KNOP1 PHLPP1 CYP2F1 BAD DRAM1 AGTRAP SAXO6 NAALAD2 MCTP1 IMMP2L DNAH3 MTA3 GSN EPHA1 RAB6B LIFR OTUB1 NDUFAF7 GTPBP2 SH2B1 WDR41 DTX3 CD164 AFG2A RNGTT UBE3B WASHC4 MAGEE1 DIDO1 SLC6A2 NOD1 ADAMTS18 HECTD4 POTEM DZIP3 DHDDS RANBP3 SAA4 XPNPEP1 NXPE3 GRM6 SIGMAR1 TLR8 GALNT1 COG8 BUB1 MYRIP ARIH1 KCNMA1 ST18 FOXD1 ZNF829 ARMC8 CLRN1 RDH13 LRRN3 TMEM167B COPS8 GOLGA8A LRRC40 SHQ1 ACADL SYNC CCDC150 KLF12 LYRM9 SIGLEC9 PIK3AP1 PPFIBP1 BCAT2 EPB41 FILIP1 USP11 URM1 SLAMF8 NAT9 CHP1 CCDC152 KLHDC4 SLC38A7 MME FCMR PSEN1 ZNF785 AHI1 ZNF547 CLEC12B FSD1L PLEKHM3 ATP6V1D XPC UEVLD CD7 MTERF4 STX6 MAP3K6 POU6F1 MIER2 ZNF875 F5 TCAF1 RXFP1 CAMK4 SDK1 RBM8A GOLGA3 SIGLEC6 YBX1 ANKRD30BL PRKAA2 SPATA6 APBB3 KIF5B SMC1A UPF3A TDRD9 ALKBH7 DOP1B SLC6A15 PTPRB FANCB SCN11A SEC22C C11orf58 PCBP2 REX1BD LRRC23 POLD2 EIF4E ATP6V1C1 PHB1 NUDT6 HTN1 KIF5C AZI2 CEP126 TMEM273 PDGFC COQ3 MAPRE1 DDX6 LVRN RPA1 CASS4 SV2B STAMBP DNAJC5 THEM4 TP63 LRRC19 SPOP OLFM3 CERS4 AKAP12 TBC1D22A SULT1B1 FERMT1 MEIOC SALL1 ZNF333 TMT1A GTF3A MPIG6B GMPPB TMEM225 STON1 COL21A1 CHRNA9 MIDEAS RTKN2 TRO CDS1 KLF7 AIFM2 TK2 SKAP2 GYG1 SULT2A1 RARA MFAP3 OTUD3 CACNA1H PRND CLUH CDH20 ANO9 ZSCAN12 TM9SF2 CMBL ELAVL3 LMO2 PATL2 CDC25B CC2D1A KISS1R DLD GATD1 LSS SNAP23 PRKAA1 PHACTR2 CAPZB NEURL4 NDST1 TFRC FAM135B ADAM33 COPA TBX19 URGCP PDE1A ELOA CARD11 ZNF138 POMGNT1 CENPI FMNL3 PUS10 OCLN HMCES ZNF248 LNPK SPPL3 RABGAP1L ERI2 TMEM177 SLC10A7 TLL1 ITGB3 SATB2 DBP ZNF688 SLC44A5 FAM161A ATP6V1E1 CARS2 TMEM141 ZNF536 ITGA7 ABCG1 SURF2 SLC5A7 PPARD CPT1A KCNG2 LMLN SYMPK MIB2 C9orf85 CBLN2 MAX IGSF9B PIP5K1B FBXL13 GCNT1 FAM174C TMT1B SCD5 PLBD1 TRIM4 TOR1AIP2 PREX2 MLLT6 RFLNB NRSN1 EPHA4 TEX12 RBMX DCAF1 RNASEL MGLL PIK3C3 CADPS CHIC1 SPRYD7 SUFU PHGDH DNER C4orf33 CROCC STRBP PEBP1 DSC2 GRIK2 RAB3GAP1 DLC1 UBE2W DST TMSB15A KCTD1 VIPAS39 MAP4 MSRB2 NUP214 ARPC5 KLHL29 MILR1 MED24 LETM1 EBF2 CCNB2 GCN1 CAPG ALDOA HACD4 DHCR7 PPEF2 FCRL2 SNAP25 CNOT9 CCN5 TIPE3 LPCAT4 SCML4 MSRA FGD4 UBQLN4 SLC50A1 RAD51B CCDC82 NEK1 PLAC8 ALCAM ADRB1 ACTR3 LENG1 DHRS3 PCDH10 MACF1 CHMP4C KLF8 TGFBR1 PFDN6 MPDZ CHMP4B FGD5 EPPK1 CIB4 FTSJ1 C1QA CACNA2D3 RNF220 CD44 LRTOMT LLPH MTSS1 RRP9 IL2RA HIF1A CAMK1D MAPK6 CREB5 CYP3A5 GJA1 SNX25 MPST DSG4 GAP43 PACRG CEP97 SUCLG1 BRD7 HPRT1 INIP DTD1 CA5B CASP2 GSTM5 CHRM3 PTPN23 HBS1L ARFGEF1 NSMCE2 PTBP3 PORCN ZNF44 CALU ZNF79 STK3 RCHY1 RAB10 TBC1D8B AZIN1 GNL3 CCDC142 NLK ENTR1 GNA11 ST3GAL3 SLC25A31 SPHKAP RRAGD CDC42 SPRR1B LIME1 OPHN1 PRMT7 DUSP2 IL23A SV2C ATP6V0A2 GLUD2 HAUS4 ZNF91 EML4 HRH1 CCDC61 FNBP4 RBPMS MBTPS1 DPH2 FBXO44 MORC2 IMPG2 SAR1B CFTR G6PD LILRA4 KLF3 SHISAL2A METTL15 SCN2A MT1G DDX27 ILK BPI WDR48 LAS1L TPM2 NCKAP5L ZNF331 PDE4D GEMIN8 CBX7 N4BP2L1
